Paper: PMC9363427 (part 1 of 2)
Source: Rummagene, which extracts columns of genes from supplementary tables. Genes are given as human symbols even where the study used another organism, and not in the table's order.

Column: 41467_2022_32472_MOESM8_ESM.xlsx-Fig5h-Unnamed_0; 41467_2022_32472_MOESM8_ESM.xlsx-Fig5i-Unnamed_0
Genes (8): SNAI1, WNT7B, MMP2, COL1A1, MMP16, COL6A3, GAPDH, ACTB

Column: 41467_2022_32472_MOESM8_ESM.xlsx-FigS3a-Unnamed_0; 41467_2022_32472_MOESM8_ESM.xlsx-FigS3b-Unnamed_0
Genes (9): COL1A1, WNT7B, SNAI1, MMP16, COL6A3, MMP2, ZEB1, MMP1, SOX9

Column: 41467_2022_Article_32472.nxml--Gene_names
Caption: we and others have demonstrated that DPF3a achieved its transcriptional regulation via interaction with cofactors**1**  DPF3a interaction partners were identified using immunoprecipitation followed by mass spectrometry (IP-MS)SMARCE1 (BAF57)SMARCD2 (BAF60B)ARID1A (BAF250A)SMARCA4 (BRG1)SMARCB1 (BAF47)ACTL6A (BAF53A)SMARCD1 (BAF60A)SMARCA2 (BRM)SMARCD3 (BAF60C)LCN1P1; LCN1LMNATFB1MASF1BTUBA4ADBTLYZU2SURPCSNK1A1YWHAQMRPL37PYGB;PYGMPFKLCTPS1SNIP1DNAJB4SMARCC2 (BAF170)SMARCC1 (BAF155)
Genes (14): YWHAQ, TUBA4A, ASF1B, U2SURP, CSNK1A1, DNAJB4, DBT, MRPL37, LYZ, TFB1M, CTPS1, SNIP1, LMNA, PFKL

Column: 41467_2022_32472_MOESM4_ESM.xlsx-Sheet1-Supplementary_Data_1_Differentially_expressed_genes_after_DPF3a_overexpression_in_786-O_cells
Caption: for each cell population. As shown in Fig. 3a, upon DPF3a-OE, a total of **1**  Supplementary Data 1
Genes (1705): DNAJC18, NME7, IFT27, CCNA1, GSTM3, SNAI1, SAA2, CDK20, ZNF888, STMN3, TBXAS1, GSDMB, SLC26A1, SOWAHD, KCNAB2, CDH16, AK1, DLG4, NSDHL, TNFAIP6, ANO10, EBPL, ALDH4A1, TRAF1, GNG4, HCN2, RIN3, VMP1, CARD10, ADAMTS2, ARL2BP, SYNE1, TRPS1, RAB27B, ENAH, CIB2, ACBD4, DNASE1L1, KLHDC7A, CDK5R1, EPS8, ARL1, C7orf57, MAL2, TM4SF19, ANKDD1B, DCLK2, MNT, PLEKHG1, PLPP3, CHST7, CDKN1C, APLF, SP3, OAF, LDHD, LTBP3, PLXDC2, EPB41L4B, SEC22B, B3GNT4, KCNK6, AOAH, ZNRD2, SERINC2, GCNT1, PDE4A, TSPAN2, AKR7A2, RUMY2, DOP1A, ZNF703, CCDC126, SP4, DTX4, APOBEC3G, LCP1, KCNMB4, PRUNE2, RAB3IP, KLHL31, ST6GAL1, RGS3, LRP12, SEC61B, ZNF706, GASK1B, PLAT, PHYKPL, ARHGAP18, TRAM1L1, POFUT2, CORO2A, IRS1, RARRES1, STON1, VWA5A, OLFML2B, EVI2B, WDPCP, IGFBP3, MEGF9, USP54, HID1, SLC25A35, TNFRSF11A, LTBP4, STAT1, FAM185A, ADGRB2, SFRP4, RHEX, ASTN2, TXNIP, RAB3A, SEMA5A, NUP210, EGFR, KDELR2, ADAM22, MAP2K3, SEMA3F, GFOD1, CRB3, ELMOD1, SRGN, CFAP221, MAFF, ATP10A, TMEM218, H2BC21, POGLUT3, SLC22A5, PNPLA7, HOXC10, FIZ1, MINAR1, ROR2, FAM227A, ESPNL, NDEL1, EML4, TBX15, UNC5B, SPOCD1, NOTCH2NLA, REXO2, TXNDC17, APOL1, TNS1, FGF5, SH2D4A, GCNT3, PRIMA1, MFNG, CWF19L2, ACAP1, CCL2, ARHGAP29, KIF12, SLC2A3, SPA17, ARL4A, DNAJC25, C2CD2L, UBALD2, ETS2, EGFL7, RAB26, ATP6V0E2, TPM1, OSBPL10, HOXC8, BCL2L11, NPY4R, TRIM36, PPFIBP2, MCOLN3, ARHGEF35, TGFB1I1, FKBP15, CPNE7, SREBF1, SLC37A2, AKAP13, PKDCC, CDPF1, NEDD1, CHST2, GOLIM4, KCNK1, DNAJB13, NPAT, GCNT2, SPNS3, GPHN, ATP8B1, HOGA1, PPIL6, CLEC2D, PBX3, CDKL2, WBP2, RASSF6, GPX8, SYBU, ZNF585B, MYCL, SLC35F2, TEX2, RIF1, SIM1, RGS2, P3H1, ECHDC3, ALDH2, SLC25A45, TMED3, NLGN1, C3AR1, SANBR, ANKS1B, SP6, EPB41L5, KRT32, CDH17, RRM2B, ASPH, GLI3, CDC42EP1, TRAF5, ZDHHC14, ALS2CL, CYP1B1, CTHRC1, LRRC8C, F2RL1, CDKL5, TENM4, PHLDA2, FAM161A, PODXL, GSE1, C11orf71, LRRC61, MFAP3L, PER3, IL20RB, LRIG1, SHISA9, PROS1, JAK3, UCP2, SLC9C1, ADAMTS15, GNB3, ASNSD1, AVEN, SMIM10, IGFBP6, PEDS1, TLL2, INHBB, TLCD2, RAB3D, UPP1, FAM3C, GPX3, EEIG1, HSPA5, FAM89A, MERTK, SLITRK2, TMEM171, INAFM2, CCN1, BIN1, PLAAT4, C2orf42, NMI, DDO, ABHD3, JDP2, TLE2, CDH13, HOXA13, MSMO1, ENO3, ZNF577, NDN, TMEM62, LOC102723996, CRY1, TUBG2, MUC1, BAHCC1, CCDC91, FHDC1, IGDCC4, IRF1, SLC52A2, NT5DC2, IRAK2, BNIPL, PDCD1LG2, ATAD2B, KMO, SMCO4, PSMD2, MMP24, QSOX1, TSPAN13, COL6A3, INPP1, CCDC148, MSX2, FASN, DBP, REEP2, CYB561, CAMK1G, IL4R, PHLPP1, ITIH5, ANGPTL4, P2RY6, RDH11, CYP3A5, RAB31, NT5E, BACH1, SCARA3, XAF1, LRRK1, PLAAT3, PLA1A, SIPA1L3, AGT, PSMB9, CAPN5, PPME1, SOX9, PDZK1, TNFRSF25, STXBP1, METRN, TTC21B, BMP8B, MGAT4A, CXCL3, LSS, MICAL1, CCDC107, PDZD7, LRIG3, IER2, NFKBIZ, AJM1, CLU, NMU, HLF, ABCC4, SORCS2, NHSL1, LURAP1L, SDF2L1, TCF7, EDN1, COG6, N4BP2L1, IGFL3, NT5M, FAM110B, CGRRF1, TRMT2A, KLC3, EFNB1, MRPL1, B3GLCT, PARD3B, MINK1, ARL6, ATP6V1E1, WNT5A, ZNF608, STC2, QPRT, AHNAK2, NDRG4, INHBE, PEMT, PVR, TMEM178B, CCDC112, IGFBP1, ZEB1, ULK4, CARD19, FZD8, ANKRD18B, EDN2, NTNG2, EFNA3, NR2F1, CEP250, PNP, PGPEP1, ATF3, PTGS2, NBEA, KCTD12, PLEKHG4B, CTSS, NAV1, RARG, PPP1R3E, CIMAP1B, SCX, SFMBT1, AMBP, CCT6B, SIGLEC15, LAMA5, NACAD, SYNJ2, GPR15, CD22, ISYNA1, UBAC1, LNP1, ACSM5, GALNT14, MAP3K9, CDHR1, RMDN3, SMPDL3A, IL6, PROCA1, ADTRP, MNMIP1, ENTPD7, LRRC37A3, NDUFV2, FBXO17, SLC10A7, ICOSLG, SPDYE3, ARHGEF16, SLC46A3, FHOD1, ZNF474, USH1C, NCAPG, NR3C1, PIANP, ULK2, SLC13A3, MYH10, RHOB, LOC102724428, LDAH, SNAI3, MEF2C, STARD4, SH3BGRL3, CCDC146, PRSS23, CLMN, H1-2, KIZ, ASIC1, SDC3, HCFC1R1, SMAD9, GCAT, ZNF33B, CDH6, AKR1C3, CENATAC, FOXC2, CA2, TRIM55, LOX, MROH1, LANCL2, MGAT5B, GEM, MAP3K14, NPR1, SLC35E1, NPRL2, GCFC2, CD55, TSLP, ACCS, EIF2AK2, TM4SF1, RCAN3, ODC1, SYT1, SLC2A13, ZNF512B, ZNF774, GPR68, LRP5, ICA1, SEMA3A, CCL20, ANKRD50, HEATR5A, TRAF3IP2, GLIS1, NCOA5, TNFRSF21, SOCS1, ALDH1A1, ATOH8, FMNL1, ARRDC4, ELF3, FZD1, GDPD1, AKAP12, ZDHHC11, CCN3, CNNM4, FADS1, CRIP2, CPE, MDGA2, GRK3, LDHC, PLA2R1, ANTXR2, RPS6KA2, PUS7L, S100A13, PRRG4, TENT4B, SLC26A6, SCN8A, LOC112694756, SYT13, PRODH2, PAQR6, PHETA1, SLC6A9, PLAU, TRABD2A, PPP4R3B, UBE2D2, RAB3B, YIPF4, PLAUR, ZFHX3, CDCA7L, C11orf24, EPSTI1, SLC17A5, STK10, TAS2R10, LRRC75B, RRAS, WIPI1, LIMCH1, B3GALT5, MICA, MRPS17, SALL1, SYTL2, MAP3K1, HNRNPA1L2, ZNF48, HM13, SPINT1, RNF212, SLC17A3, HMGA1, SULT1A1, APOL2, SEPTIN6, ZSCAN31, SLC22A4, SLC1A3, SPATA18, XPNPEP3, INTS10, RCBTB2, HK2, HMSD, IFIT2, PRIMPOL, SMIM3, HSPA8, PGAP3, L1CAM, MELTF, DUSP5, S100A4, DEPTOR, SLC45A1, RASGRP1, FKBP10, STXBP6, SLCO2B1, ABCA12, SLC4A2, EBI3, CIART, MSR1, DHCR7, RALGAPA2, TRIM5, MAD1L1, ABR, TP53INP1, MED27, FAM167A, GPR132, MMP2, PNMA2, GLA, ARHGAP27, DPF3, FOXC1, TSPAN33, MCAM, CFAP144, CCL5, JADE1, KCNH2, E2F7, GTF3C6, TBC1D3D, PLPP5, H2BC15, PHAX, B4GALNT4, MAP3K8, ZNF850, PYCR3, DPM2, RDH10, ELOVL7, THBS1, SULF1, SCAI, SLC39A7, HOMER2, LEMD1, DENND2B, MANBA, SERPINF1, GPD1L, IL18, EHD1, PALLD, CXCL1, TINAGL1, KIRREL3, CCDC183, GPATCH3, ATG16L2, HOXA3, PAPPA2, FBXO39, GPRIN1, GLI4, INHA, MAPK13, PROSER2, FOSB, RUSF1, OSTC, ACSS2, CTXN1, STX1B, SPNS2, MTMR10, IL1RAP, VRK2, PGBD5, SEMA6B, DDX60, DIRAS2, CAMK2D, TCAF2, SLC17A9, KIAA0040, LHFPL2, VEPH1, PLLP, YJEFN3, EFEMP1, NMT2, MFSD6, STAC, ARID5B, TGFB2, ADPRHL1, LYRM7, HES1, PPP1R21, PHLDA1, VPS50, DUSP6, PAX2, INAVA, MATN2, SETMAR, CLCN5, LPXN, DEFB1, GBP4, RNF182, APLN, PSMB6, SLC16A2, OR10H1, TTYH3, CRISPLD2, SERPINA1, CNIH3, IL4I1, MYO1D, TJP1, FOLR1, ARF1, P2RX6, TMEM102, ANKRD34A, SOD3, KAZALD1, DUS2, IL7R, APOL3, NAT16, RGS17, FCAMR, AQP9, H2AJ, TRIM47, AK5, EPOR, ZFP36L1, DNAJB12, SH3KBP1, CXCR4, PIP4P2, MAP7D2, TMT1B, IL1B, PIK3IP1, RNF144B, RHCE, TP73, TFPI2, GOLGA3, TEX261, TCEAL8, SLC39A14, COMMD1, ITPKB, NRIP3, ATP6V0D2, MEIS3, CCDC181, NR1H4, DERA, TNFSF10, H4C9, CDK18, STRIP2, PBLD, TANC2, GLS, HCFC2, ANKRD42, FADS2, PAQR7, CCDC74A, CIMIP2C, PTPRU, LAYN, ACP5, TNIK, BUD13, NUDT3, RHOF, PSG5, PPFIBP1, SCARF2, NANS, MAEA, NBPF10, TIMM8A, CERCAM, CLDN23, FABP5, P3H4, GAREM1, GFRA1, MPG, BIN3, DMAP1, CASP4, ABAT, TENM2, DNMBP, PER2, PSTPIP2, KLF10, DGKD, MICALL2, NEO1, GEN1, SYNC, TMIE, WNK4, GOLGA2, CYB5A, PLIN2, MTIF2, RNF103, MRPL23, DOCK11, ZNF396, CLDND2, DZIP1, HRH1, APCDD1L, ZNF594, CHRDL1, KSR1, EPHB4, ZCCHC24, CMKLR2, MAP3K7CL, IFFO2, HEY1, LPCAT1, TRIB1, SKAP1, NOL10, ARHGEF37, SHROOM1, MMP7, HSBP1, EVI5, SLC38A5, OXTR, NAV3, KRT15, ASIC3, PTPRE, HECW1, PDP1, PAPSS1, CCDC9B, MACROD2, ARAP2, RTKN2, TBC1D8B, LLGL2, TMEM92, MIER2, ZNF583, GNB1L, GPRIN3, TPK1, IFI44L, SPIN4, ANKRD2, CDYL2, HEXIM1, COL1A1, ZNF239, GDF15, ELOVL6, CIB1, FBXO25, SPRY4, HSPA1B, TBX3, QPCTL, CXXC5, SH3BGRL2, LENG9, ZMYND11, CFAP251, JCAD, TSPAN17, SNPH, LAMB3, ROM1, KANSL1, RNASEH2B, SMIM29, YPEL3, SLC16A4, SGPP2, NUPR1, CLMB, FAM228B, EPHA4, ACER2, CFAP45, ADAMTS6, BASP1, DUSP10, ARSJ, SLC6A6, WWC2, KALRN, CCDC85C, ABCA5, PDLIM4, MANF, HAS3, SAMD9L, VEGFA, RILPL2, MAF, TRABD2B, THSD4, C5orf63, KLHL38, ST3GAL5, KLC4, BCL6, ELFN1, DLX1, CD44, PLEK, MYD88, ITGA2, KIF17, PDLIM1, DYNC1I1, FNBP1, AOX1, ARNT2, CHST13, CYFIP2, PEX39, DNAJC15, PNPLA3, PAPLN, MITF, NID2, VPS35L, PLCB4, PAWR, EXPH5, ADAM19, PLTP, KDM3B, SLIT2, RAC2, HHIPL2, PLCD3, CPEB2, H2BC5, AMOTL1, TFAP2A, B3GALNT1, GALNT3, ACTR3C, PTHLH, UBASH3B, AAK1, PKIA, NBPF14, SIRPA, RPE, SPTBN1, TET3, WDFY2, TBC1D2, DSCAML1, VSIR, PPFIA3, IGFBP7, PTCHD4, TIGD2, PLEKHG5, PLPP4, SLC29A3, BDKRB2, LYSMD4, CCDC120, TSPAN15, POMGNT1, KCNS3, SKIC2, SOCS2, SERPINB7, SYNM, MRPL55, GLRX, SUN3, ARCN1, ZFP69, DUSP1, SEC16A, PTPN22, DUSP8, GALE, ZMAT1, SLC35A2, EML2, GPR180, CNTN6, ALOX5AP, PAG1, SHANK1, SIRAL1, ZNF43, CACNA2D2, TMEM163, TRIM59, PHF20L1, CGB8, IFIT3, GSTO1, WWOX, BORCS7, CATSPER1, THEM6, SWI5, RBL1, KCTD17, DNHD1, YIF1B, SYCE1L, IL18R1, ELOVL2, SLC3A2, ARHGAP1, ZNF665, TUBGCP5, BCAM, DIXDC1, LRCH2, ST3GAL6, PITX1, VAMP8, CPNE3, PPM1L, AGA, PPP1R9A, MAGED1, EXOC6, SPINK13, PPARG, CCN2, SEC14L2, GPR173, MME, SH3BP5, CPA4, OR12D2, SYT11, AIF1L, VCAN, BDH2, TRPM2, NKAIN4, SLC12A7, RNF128, EVI2A, TEX15, ZSCAN25, KLF2, LMCD1, DMD, EFNA4, AMN1, MTUS1, STX11, TIAM2, SCRN3, ARHGAP22, GPR15LG, PRTG, CPA6, HSPA12A, SRSF7, LSR, MYEOV, AHR, PHF7, CYREN, SAXO4, KIAA0586, CNN3, TMEM98, KLHL13, HSPA1A, ZNF257, SERTAD4, FAM20C, DUSP3, IMPA2, EZH2, BRCC3, LYPD6, PICK1, NEBL, ACKR3, LRRK2, PGBD2, PTPRS, G6PD, KRCC1, ETHE1, IDI1, TTC3, PPM1J, PXDN, IFIT5, RPGR, YIF1A, RUMY1, SHC1, SYNPO, GPR3, TNFRSF19, FZD4, F8, P4HA2, RRBP1, KREMEN2, ATP5MG, ALDH5A1, HABP2, TTC9, SSBP3, SPICE1, IFNLR1, SLC7A7, SYK, CDKN1A, FBXL3, ANKRD24, KCNK3, PGGHG, RRAGD, B4GALT6, MOXD1, C5orf46, ZNF415, RGS9, CLEC4E, LRP8, FKBP14, UGT1A6, ELK3, CHAC2, GIPR, SMIM19, CCNJL, EFHD2, ZNF185, DNAH1, SAMHD1, NCKAP5, TMEM117, GOLGA7B, PMPCA, CNR1, DHFR, IL11, KLF11, ASPNAT, CAMK1, ERFE, KIAA0232, SUSD4, VDR, PAX6, KLHL4, BICC1, SEMA3B, PTPRH, DIABLO, COXFA4L2, ATM, H4C8, TPRKB, PCBD2, GNG2, KDELR3, PMP22, METRNL, GUCY1A2, TOP1MT, ITGB4, C2CD3, FGD6, BAMBI, RNASET2, KLRC1, TGM2, ANKRD33B, SIGIRR, GOLGA7, SOCS5, TWF2, NDST1, HMGCS1, TMEM158, CNRIP1, SLC38A7, RUNDC3B, FOSL1, ARHGEF5, ARMC7, A4GALT, HMGA2, JADE2, HMGN5, FRMD4B, MT1X, RSAD2, MAMDC2, YIPF2, GRIK2, PLCXD2, PLEKHA7, TGFBR3, RASSF4, CDIP1, ITGB6, FLRT1, ARSK, ZNF37A, SMIM10L2A, TLCD5, TMEM141, MYL9, FOXD1, SEMA4F, OAS1, ACADSB, GBP1, INHBA, SC5D, CDKN2AIP, FOXN3, MVD, ERLEC1, TNC, C9orf72, ANPEP, SIK1, H2BC4, ABCG2, ENPEP, GBP2, IPO13, RWDD2B, CMTM7, LCLAT1, BOK, DNAI4, GDAP1, ATP1B3, FAXC, HK1, CLCN4, PPM1H, ITGB8, MYO5B, ASAP3, NMB, ABLIM3, CDHR5, ZNF789, FBN1, HSD17B7, CTNNA3, PLPP2, TSSK6, HTRA1, PLIN3, NSD1, DOK7, PCSK4, ZNF841, WNT5B, KBTBD11, LIN7A, AMZ1, CRIM1, MAPT, PLEK2, PCOLCE2, C3orf18, SLC16A13, SH3BP4, MORN2, ST6GALNAC4, ZNF112, ALPK2, LIMA1, TUT7, ZNF319, FERRY3, OSTF1, FAIM, BLACAT1, CBARP, ZNF596, ZNF432, KLHL25, EXD2, TMEM208, HCK, BFSP1, COPZ2, TNFAIP2, MATN3, MNS1, FDXR, TRUB1, TAPBPL, NCAM1, LYST, ENDOD1, PBDC1, BCL2, CD24, ISM1, TRANK1, MOCS1, VWDE, TSPAN1, MTFR1, C1orf56, POLE4, EIF5, PITPNC1, MLLT11, TOMM40L, SLC44A3, COL9A2, SURF4, FAM149A, RGS14, SLC2A12, GDPD5, CYLD, SLC31A1, AMOT, MCEE, THBD, ITGB5, SPX, OSBPL3, EDIL3, DYRK3, NR3C2, RDH14, RHOU, CD177, RETREG1, KIAA1755, MCTP1, TMEM120B, PTK7, KIAA0513, ANKRD44, LRRC59, NPC1, GPD2, CLEC11A, KRABD3, S1PR3, FKRP, ECI2, AREG, HRCT1, SLC12A6, SEMA5B, WDR72, NUAK2, C13orf46, BIVM, NUP62CL, SLC9A7, MFSD2A, SYCP2L, GPAM, SLX4IP, AJUBA, CASKIN2, ATOX1, DNMT3A, TMEM164, HMGCR, IRS2, STX1A, SYTL3, KRT79, CLIP2, COL13A1, IDH2, MVK, CEP15, EIF4E3, CDKN2C, ZHX3, CDCP1, TXNRD2, PRDM11, SRP54, RBM45, PPIB, F3, DPAGT1, PTGS1, MED8, VMA12, SLC7A5, LACTB2, COL12A1, ZNF544, CBLB, ENPP4, AKR1B15, PTPN6, CCDC74B, PIP5KL1, MT2A, SLC35F6, PABPC1L, POLR3C, NECTIN1, PTGER4, RAPGEF3, DHX58, SOX4, ID3, RIN1, ODF2, PRKCQ, DOCK4, CDKN2D, L3MBTL4, SIPA1, THRB, XKR9, RASA3, ABHD10, FABP6, NCOA1, RASD2, BORCS6, PGF, DNAAF11, BCOR, CMBL, HIC1, MTHFR, ZNF786, POU5F1, STOM, TLR3, LUM, ARFGEF3, DPYSL2, SLC8A1, STAG1, EGF, NTMT1, FDFT1, PATZ1, EGLN3, LGR4, LRRC8E, N4BP3, DOCK10, NPTXR, C1orf116, ACADVL, ANKRD7, MMP1, NHERF1, ADORA2B, CDC42EP3, PTCH1, MRPS24, TSPAN5, SEC13, PADI3, H2BC12, AGFG2, SH3PXD2A, FGD4, RTL10, LRRC8A, RAB11FIP5, CREG2, STEAP2, ACOT2, ANXA4, ID2, ZNF512, CLEC2B, MT1E, ARFGAP1, UGT1A1, BTN3A2, PINLYP, TEF, WRAP53, SEMA6A, PHLDB3, RTP4, ATP9A, LDLR, PLEKHA2, PGM3, ZNF175, EXOSC4, PID1, FRMD4A, GSTA4, EFHB, CCR10, SP8, SAA1, STK17A, CLGN, FIBCD1, NKX3-2, RASSF2, PPARGC1A, SLAMF7, ZNF780A, NBPF20, PDE4DIP, CSRNP2, TACC2, IGSF23, PCDH7, CARD6, UBE2V1, SOX13, PHEX, NUP188, APLP2, TENT5A, SEMA4B, GPRC5C, DEDD2, MAOA, ETV5, ZNF287, SFXN5, SSC5D, ARF4, ARHGAP28, MMP16, GIN1, GJA1, ACBD3, BET1L, LFNG, SLC25A1, PDZD2, PARP12, DOC2A, VASH1, ALPK3, FAM184A, DRAP1, CHMP3, MB21D2, TMEM107, GLI2, MYBBP1A, SEC24D, KHDRBS3, TXNDC5, SEPSECS, KCNN4, FAT4, CERS4, TMEM175, HDHD5, ATRNL1, HSD17B14, HPS3, ABTB3, PCCA, NOXA1, ORC5, ATP9B, SRPRA, PTGR1, TMEM154, CD74, DDX3Y, PAPSS2, ULBP3, IRAK1BP1, MAGEH1, ZP3, TMEM68, PPIP5K2, GUCY1A1, MCOLN2, DST, WNT7B, SLC7A11, TTC39A, SPRED3, GRK5, INO80C, TMSB15B, NGF, LBHD1, DTX3L, ARMC9, ZNF391, PKP2, IFI27, WWC3, PARP9, F2RL2, DKK3, TNFRSF14, PTX3, TRPC4, HERC6, FXR2, GADD45B, WNT2B, EFEMP2, AFTPH, RHPN1, FBXO44, PDE2A, OTUD1, RAB42, GPRIN2, TNFAIP3, YTHDC2, TRAPPC9, RSKR, TBL1XR1, SQLE, PPP1R14C, E2F6, ANXA6, S1PR1, CBS, FMNL3, MARVELD1, DENND1C, ZNF300, SLCO4A1, TGFBI, TYMP, FOXA1, BCL2A1, SRSF3, HNF1B, CARD11, FOS, WHRN, CSNK1E, CPED1, KLF5, UPK1B, ZNF529, HNF4G, HOOK1, PDP2, MID1IP1, PELI1, NOCT, NTM, MT1F, HSBP1L1, FAM81A, SLC23A1, CPEB4, SFI1, ZDHHC8, RPS25, SORT1, ERICH2, ATP1B1, MAPKAP1, CLMP, SLC9A9, SAP30, COMMD8, HIC2, MSC, DIPK1B, KITLG

Column: 41467_2022_32472_MOESM4_ESM.xlsx-Sheet1-Unnamed_1
Caption: for each cell population. As shown in Fig. 3a, upon DPF3a-OE, a total of **1**  Supplementary Data 1
Genes (1705): LIMCH1, PTCH1, GCAT, GPR173, EXD2, TINAGL1, PER2, PLEK, TUBGCP5, HMGCR, TMEM158, SIGIRR, FOXC1, RASSF2, TCF7, GDF15, PLCB4, HOXC10, ARHGEF35, VASH1, RWDD2B, TNFRSF14, SLC3A2, MDGA2, SNAI1, GASK1B, CDCA7L, CENATAC, GFOD1, SLC13A3, RAC2, NDRG4, LAMB3, RNASEH2B, CCDC85C, KLHL4, EIF5, MAPK13, WDFY2, TEX261, ABTB3, ZNF175, MFSD2A, SAP30, ERICH2, TEF, KRT79, C3orf18, STRIP2, INTS10, ASAP3, GOLGA2, WRAP53, KITLG, SYBU, SLC46A3, SEPSECS, ACAP1, PCCA, SPOCD1, DOC2A, TMEM175, AHR, N4BP2L1, DENND2B, MRPS24, SLC17A5, ZNF706, MNMIP1, S1PR3, PEX39, B4GALNT4, INAFM2, TUBG2, GLI4, TRIM59, SMCO4, THBD, CARD19, CLEC2B, STAC, NTM, SLC12A7, FAT4, MB21D2, WIPI1, GBP2, ATP10A, RPS6KA2, PINLYP, TBL1XR1, ZDHHC11, ZNF608, YJEFN3, THRB, CXXC5, ATM, VSIR, PCOLCE2, SLC35A2, CTXN1, FERRY3, EBPL, SRPRA, PDP1, SOD3, SSC5D, HM13, DNAH1, KCNK6, NPY4R, SLC25A45, E2F6, MOCS1, CASKIN2, PLAT, CDKN2AIP, FXR2, HCFC2, ZFP36L1, CDK18, VEGFA, PGBD2, AGFG2, BCL2, PKP2, CDH13, QPRT, TNIK, RNF128, EXPH5, EVI5, SLC16A13, TMEM163, PRSS23, MSMO1, SLC35F2, STAG1, LRP5, ARFGEF3, ELMOD1, MYEOV, PSTPIP2, RBL1, NKAIN4, FMNL1, PPP1R3E, PVR, TMEM171, TMEM98, APLP2, ORC5, ELK3, KLC3, TNFAIP6, BACH1, KCNN4, CD74, MOXD1, METRN, LRRC75B, PITPNC1, ICOSLG, ADAM22, FABP5, RALGAPA2, ODF2, PPFIA3, TLR3, PTGS2, FIBCD1, NACAD, SETMAR, KRABD3, CDK5R1, PLAUR, NPC1, TNFRSF11A, ZNF48, PLEKHG5, CLMB, BAHCC1, FAM20C, DST, PDCD1LG2, TXNRD2, N4BP3, ZNF257, SLCO4A1, VCAN, KIAA0513, AKR1B15, ZNF512B, IFIT2, DNAJB13, COMMD1, TBX3, GADD45B, IGDCC4, PCDH7, LFNG, GFRA1, ATP6V1E1, IFNLR1, ZNF583, ZNF789, ACADVL, OAF, EDIL3, NR3C2, GBP4, SLC1A3, C3AR1, DNMBP, B4GALT6, PBDC1, EVI2A, YIF1B, MELTF, GNG2, TLE2, OXTR, ZMAT1, RCBTB2, ST3GAL5, ETHE1, ASNSD1, STON1, ACP5, AKAP12, CHST13, BDH2, RIN3, COL9A2, CPED1, PRIMPOL, CYB561, RRAGD, ESPNL, PAPLN, ZNF703, PCSK4, HID1, YIPF4, VMP1, MGAT4A, FAIM, PBX3, ETS2, GALNT3, THSD4, SCAI, HAS3, DUS2, STARD4, RTKN2, HTRA1, ULBP3, SLC8A1, ZCCHC24, KBTBD11, SLC44A3, SGPP2, EPS8, DLX1, KLHL25, CCDC181, NLGN1, CNTN6, BIN1, CHST2, CXCL3, NMB, KRT15, TRIM47, KALRN, PLCD3, NTMT1, GPR15LG, VMA12, ATP9B, BIN3, MEF2C, FAXC, PHLDB3, ENDOD1, SIM1, LUM, SLC7A7, ARID5B, LAMA5, TRAF1, DDX60, STC2, ZNF185, TENT4B, ITGB4, DMAP1, ANKRD18B, SYT1, SKIC2, TRIM36, HSD17B7, CD22, EGFL7, KLF2, SLC2A3, INPP1, NEDD1, IDH2, PKIA, ARL2BP, SREBF1, EFEMP1, MCAM, SEC61B, TSPAN2, ANKRD34A, FKBP10, LIMA1, TTC3, ANGPTL4, FZD8, AVEN, ADAMTS2, PNMA2, SNPH, NCOA1, ENPP4, HEY1, KDM3B, IGFL3, RRBP1, GSE1, HCK, ADTRP, ADGRB2, PHYKPL, RSAD2, SIRAL1, EZH2, IL1RAP, FBXO17, APOL1, ERFE, SERPINA1, HABP2, MYH10, TXNDC17, MAPT, C9orf72, PRODH2, IRS1, MUC1, DHCR7, ODC1, PEDS1, STXBP6, TCAF2, ITGB5, NANS, CCDC107, CYFIP2, TACC2, DIRAS2, KCNS3, GNB3, MINK1, HOMER2, MICALL2, HSPA8, S100A4, PDZD2, ARHGAP27, RAB3IP, TEX2, NSD1, IGFBP6, ZNF432, ELOVL7, FAM149A, ITPKB, ZNF594, TIMM8A, HNRNPA1L2, RIF1, ZNF577, TMEM120B, PCBD2, MFSD6, ANKRD44, INAVA, AK5, MME, ACADSB, CAMK1G, PSMB9, PADI3, WWC3, ARHGEF37, SFXN5, PLIN2, SP6, KCNH2, NME7, HIC1, RAB27B, COL6A3, TP73, MAP7D2, APOL2, AMN1, BCOR, RTL10, BCL2A1, CDKL5, DUSP5, PPME1, VAMP8, GPRIN1, ULK4, TET3, ZSCAN25, XAF1, CBLB, CIART, H2BC12, PDZK1, MAFF, PAPSS2, RAB26, SLC52A2, PICK1, SRSF3, CPNE7, GOLGA7B, PTPRS, ATP1B1, FAM3C, CIB1, PMP22, CCDC74B, EPB41L4B, SLC9A9, ITIH5, KIAA1755, CAMK1, ISM1, AFTPH, KCNK3, CNNM4, TMEM92, IFI44L, DNASE1L1, PLEKHG4B, MORN2, DDO, NT5M, ENTPD7, ALS2CL, KCTD12, LDHD, TNFRSF25, DKK3, NCAPG, H2BC4, TBC1D3D, STXBP1, ARAP2, ADAM19, TMEM62, SPDYE3, SLC23A1, FAM89A, SCARA3, RUMY1, UBE2D2, NUAK2, ARHGEF16, RUNDC3B, ITGB8, HMGCS1, YIF1A, IL20RB, PRRG4, PLXDC2, GPR180, NPRL2, TLCD5, IFFO2, VWDE, COXFA4L2, UPK1B, FAM110B, CMBL, BASP1, NGF, SYTL3, GLA, PSMD2, LTBP3, POGLUT3, COMMD8, SPTBN1, EFNB1, PTHLH, FAM161A, ANKRD2, SOWAHD, RUSF1, TTYH3, EPHA4, KIAA0586, NPTXR, CIMIP2C, PPIL6, AJUBA, ANKDD1B, DZIP1, PELI1, SPX, GAREM1, NDST1, TSPAN13, PPIP5K2, MLLT11, CDYL2, UBAC1, SPA17, PXDN, ROR2, CASP4, SWI5, STMN3, TAS2R10, TIGD2, TM4SF1, FBXO39, EEIG1, AMBP, ASPH, BIVM, SH3BP4, PHETA1, PLPP3, ATP6V0E2, SNAI3, CFAP45, CARD10, GCNT2, TENT5A, IPO13, GRK3, RAB3A, TNC, HNF1B, ZNF512, ZNF112, KMO, SLC10A7, F8, JAK3, DEPTOR, JDP2, NR2F1, GNB1L, DNAJC15, SLC38A5, BNIPL, CYP3A5, LPCAT1, EML2, ASIC1, ARL4A, HRH1, SCN8A, TMEM68, SLC35E1, UBASH3B, H2AJ, CLU, ZNRD2, PKDCC, RPS25, SH3BGRL3, TRABD2B, CDKN2C, RASA3, RASSF6, PLPP5, LBHD1, AHRR, ARF4, HSPA5, CHMP3, TNFAIP2, YPEL3, GPATCH3, ARHGAP1, FDFT1, MINAR1, MAP3K7CL, ALDH4A1, SURF4, TOP1MT, PIANP, SC5D, RGS2, STEAP2, S1PR1, AJM1, SLC25A35, LYST, TCEAL8, CMTM7, IFIT5, SUN3, KLHDC7A, TRABD2A, CLIP2, ARHGAP22, CCL5, ZNF850, CCT6B, CDH16, C5orf46, RAB3D, SFI1, PHLDA1, PLPP2, AKR7A2, DPYSL2, GPRIN2, CNN3, SYNPO, EPB41L5, SOX4, SAMHD1, FAM185A, DNMT3A, SPIN4, FHDC1, SIK1, HK2, ZNF33B, PNP, DOP1A, PTGR1, TBXAS1, ARNT2, CDC42EP1, TMEM141, SMAD9, SPATA18, MATN2, ZNF774, TMEM117, METRNL, MTMR10, DOCK10, SOCS5, FIZ1, CCL20, JCAD, DYRK3, MSR1, TGFBI, C11orf24, ARFGAP1, PGF, ZNF596, GPHN, ARHGAP18, TWF2, TSPAN15, LANCL2, BDKRB2, NUDT3, TSSK6, DPM2, MAOA, LRIG3, TRPM2, EIF2AK2, FZD1, ATF3, NAV1, FADS1, RHCE, TRIM5, MFNG, SH3BP5, IRAK1BP1, EPOR, SHISA9, CPA4, TXNIP, ZNF474, CD24, DIXDC1, PIK3IP1, TNFRSF19, KDELR3, PHLPP1, NHSL1, MYO5B, SYCE1L, VDR, KLF10, SLC16A4, MNT, NHERF1, ZFHX3, DGKD, CDC42EP3, MMP2, GPX3, FBXO44, STAT1, ABCC4, MT1F, RAB3B, CRISPLD2, SPINT1, SIPA1L3, ALDH1A1, MANBA, GSTO1, PSMB6, ABCA12, SOCS1, CORO2A, E2F7, JADE2, DUSP8, SLC7A11, ACBD3, DOK7, FOLR1, EPHB4, ALDH2, PRDM11, XPNPEP3, SYT13, HRCT1, NMU, IDI1, TSPAN1, ATP5MG, MGAT5B, NPR1, DTX4, RHOF, NBPF14, BICC1, MED8, PRTG, CTAGE4, PHAX, PTPN6, BLACAT1, ZNF43, HECW1, SFRP4, DNHD1, KIAA0232, CERS4, SLC25A1, ULK2, GSTM3, EGF, FOS, PPFIBP2, KIRREL3, NBEA, MAF, ABLIM3, JADE1, ATP6V0D2, ANKRD33B, PROSER2, SQLE, SPRED3, PDE2A, HDHD5, L1CAM, TMIE, CAPN5, EXOC6, LRP12, PTPRH, KDELR2, LOX, MMP1, SPINK13, LRRK2, CLDND2, MAGED1, TYMP, ANKRD42, NMI, SLX4IP, GPX8, CCDC91, CRIM1, SEC14L2, INO80C, PPP1R9A, ZNF585B, TRAM1L1, SYNM, B3GALNT1, C2CD3, TSLP, GIN1, KLC4, C7orf57, IL4R, SMPDL3A, GSTA4, SYNJ2, ARSK, SMIM10, POMGNT1, EHD1, FGD6, HMGA1, PALLD, HOXA13, MICAL1, AGT, PLTP, COG6, SLC26A6, CCDC120, NSDHL, SKAP1, ENO3, PHEX, LRRC8C, ZNF391, CLDN23, ENPEP, CPA6, BET1L, DSCAML1, AKR1C3, PLEK2, ISYNA1, RNF212, HOOK1, CBARP, PAQR6, RASD2, ABR, HHIPL2, PTCHD4, F2RL2, PLEKHG1, SH2D4A, CGRRF1, TRAPPC9, RAB31, MAMDC2, SEC16A, RARG, KIAA0040, ARSJ, EGFR, NMT2, PAX6, TSPAN17, MAP3K1, ADPRHL1, GALNT14, APLN, ANKRD7, KCNK1, DIABLO, TLCD2, OSBPL10, RNF103, SOX9, CCDC146, STX1B, MED27, SHROOM1, GEM, NUP188, EFHD2, UGT1A6, GLI3, CNIH3, MYD88, BOK, SYT11, P3H1, CCN1, BCL2L11, PABPC1L, PPP4R3B, ELOVL6, KRCC1, PGAP3, WNT7B, TPK1, WDR72, SIGLEC15, FGF5, B3GNT4, CXCR4, DPAGT1, DCLK2, BFSP1, SEMA3A, PLAAT4, IL18, RSKR, GRIK2, NUP210, CCR10, GIPR, CERCAM, CPE, SDF2L1, NRIP3, PDP2, A4GALT, LURAP1L, TRIM55, PROS1, PRUNE2, ATP1B3, SAA1, PDE4DIP, HCN2, SORT1, CHST7, SPNS3, FAM184A, DNAJC25, P3H4, PPM1L, NOCT, ID2, LPXN, LSR, TRAF3IP2, PAX2, HMGN5, DHX58, TAPBPL, DEFB1, OSBPL3, OTUD1, TBC1D8B, ELFN1, HOGA1, GLI2, LRIG1, EVI2B, P2RY6, CEP250, QSOX1, ATP9A, IL18R1, PODXL, ANKS1B, STX11, SPRY4, TRUB1, ANXA4, PPIB, TMEM164, MT1X, CDHR5, LTBP4, FHOD1, LRRC37A3, SLC6A6, TMEM218, TMEM154, ARL1, DUSP1, ZNF319, MEGF9, APOL3, ZNF529, TEX15, TRIB1, BCAM, ARF1, SYNC, CLMP, CTAGE8, PROCA1, ARRDC4, GPD1L, PLA2R1, MYO1D, PLIN3, HCFC1R1, SLC45A1, SRSF7, MTUS1, HK1, BAMBI, SLC29A3, SLCO2B1, ENAH, CDKL2, RASSF4, OLFML2B, NCOA5, CDIP1, WHRN, NOXA1, MRPL23, DUSP3, WWC2, PHLDA2, SHANK1, ROM1, SDC3, LSS, CGB8, TENM4, STK17A, NCKAP5, STK10, ZDHHC8, FADS2, TMEM107, TNS1, LCP1, SEMA4F, MCTP1, MAGEH1, EGLN3, TOMM40L, PLLP, SEMA6B, SOCS2, MAP3K8, DERA, NOL10, GPRC5C, GPR68, LACTB2, LCLAT1, DPF3, PID1, GALE, NUPR1, KAZALD1, PNPLA7, MEIS3, SH3KBP1, PAQR7, AIF1L, HMSD, CDK20, COPZ2, VEPH1, TTC39A, EFNA3, LRRK1, POLE4, OSTC, SCARF2, TJP1, ACER2, IER2, SORCS2, GTF3C6, EIF4E3, ABHD3, ARHGAP29, MSC, CCDC148, CYLD, ATOH8, ID3, AKAP13, ZNF841, SYTL2, PTGS1, RIN1, SP3, TMEM102, PNPLA3, TMT1B, AMOTL1, GPAM, ACKR3, RTP4, SLC22A4, MAP3K9, RGS9, MTIF2, DOCK4, SMIM10L2A, GPR3, ADAMTS15, MPG, INHBA, GLIS1, C2orf42, HSBP1L1, NCAM1, GDPD5, SALL1, RASGRP1, SLC16A2, PBLD, KCNAB2, CBS, ACTR3C, TP53INP1, RGS17, PGGHG, CDKN2D, TENM2, INHBB, TLL2, APCDD1L, ARMC7, YIPF2, TRPC4, MT1E, CWF19L2, SRP54, SLC17A9, FGD4, DTX3L, DHFR, C13orf46, ZNF888, MFAP3L, SEC22B, SLC26A1, REEP2, C11orf71, FASN, PTK7, MAL2, RRM2B, ECHDC3, APOBEC3G, TMEM208, MSX2, AHNAK2, PLPP4, GCNT1, H2BC21, DMD, MAEA, GCNT3, EBI3, SLC39A14, H4C8, THEM6, DEDD2, UCP2, PSG5, ZNF396, VRK2, PPP1R21, ITGA2, IFT27, NTNG2, MVD, PTGER4, UBALD2, DNAJC18, WNT5B, TNFSF10, WWOX, LDAH, MNS1, ABAT, KLHL38, SAXO4, LRP8, RBM45, CYP1B1, TXNDC5, PGM3, MITF, KCNMB4, CDCP1, SLC4A2, IL4I1, KLRC1, CCDC9B, MCOLN3, TNFRSF21, EXOSC4, RARRES1, LDLR, TGFBR3, SLAMF7, RUMY2, TIAM2, CDHR1, ECI2, SLC37A2, WNT2B, ATOX1, IL7R, DUSP10, ARHGEF5, KANSL1, ZEB1, COL12A1, MMP24, ASIC3, SAA2, USH1C, FKRP, PTPRU, BMP8B, LIN7A, CAMK2D, CSRNP2, GEN1, ZNF300, CTNNA3, ZDHHC14, IMPA2, MT2A, FRMD4A, ABHD10, GRK5, CRIP2, NID2, TANC2, SLIT2, RDH11, C1orf56, SLC22A5, ANKRD24, CDPF1, ALDH5A1, REXO2, FAM81A, ST3GAL6, FRMD4B, NDUFV2, SEMA4B, SERPINF1, BTN3A2, SYCP2L, PDZD7, ALPK3, PAWR, ARHGAP28, PDLIM1, NBPF10, KCTD17, HSBP1, ZSCAN31, SLITRK2, PLAU, L3MBTL4, HMGA2, CLMN, C1orf116, TFAP2A, ATAD2B, PDE4A, ZNF786, GPR132, FAM167A, RDH10, SEMA3F, SERTAD4, HSPA1B, DENND1C, FKBP15, SMIM29, LYRM7, EFHB, ZNF415, CCDC183, CCDC126, GBP1, FDXR, AMOT, GPR15, ANXA6, COL13A1, CFAP144, VPS35L, KLF5, PEMT, RAPGEF3, DUSP6, NBL1, ALPK2, GPRIN3, MIER2, CATSPER1, SH3PXD2A, PLEKHA2, NECTIN1, HOXA3, WBP2, PLAAT3, PARP12, KLHL31, NDEL1, SERINC2, NPAT, CYB5A, CLEC2D, LGR4, LRRC59, CLCN4, VPS50, PAPPA2, SLC17A3, BORCS7, PITX1, PRIMA1, CCL2, F2RL1, H4C9, ELOVL2, CD55, MATN3, TBX15, MYL9, INHBE, UNC5B, ZNF287, ELF3, RHEX, ANPEP, ST6GAL1, CPNE3, TNFAIP3, SERPINB7, POU5F1, UGT1A1, LLGL2, STOM, CRB3, ADAMTS6, CTSS, PPFIBP1, SCRN3, TUT7, CSNK1E, CDKN1C, CEP15, KLF11, IGSF23, GOLIM4, LMCD1, LRRC8A, PUS7L, RHPN1, FOXC2, AOAH, CLGN, MERTK, ACOT2, TPRKB, SEMA3B, C2CD2L, WDPCP, LHFPL2, MTFR1, SUSD4, AMZ1, ARCN1, MVK, DYNC1I1, CMKLR2, SPICE1, ARL6, RETREG1, PARP9, HOXC8, HNF4G, DBP, USP54, SLC9C1, EFNA4, SFMBT1, KSR1, ZFP69, RDH14, YTHDC2, MAD1L1, SEMA6A, AAK1, CXCL1, ZNF239, SLC2A12, ACBD4, KIF17, ATRNL1, LAYN, SLC38A7, TPM1, PAPSS1, HPS3, NDN, SYNE1, RHOU, MTHFR, MAP2K3, IGFBP3, KIF12, CLCN5, NEBL, MAP3K14, CPEB4, IGFBP1, CARD11, PAG1, SP8, GLRX, NAT16, NFKBIZ, PATZ1, SULF1, ACSM5, LRCH2, NR1H4, DOCK11, TMEM178B, CHAC2, ZNF665, ATP8B1, PPARGC1A, PPM1H, ETV5, TM4SF19, KRT32, PLCXD2, GDAP1, BCL6, HSD17B14, DIPK1B, SMIM19, NKX3-2, CIB2, ST6GALNAC4, F3, DDX3Y, CLEC11A, ARMC9, POFUT2, ANO10, RGS14, MYBBP1A, PER3, ATG16L2, FCAMR, SH3BGRL2, AREG, MMP16, CCDC112, H2BC15, MAPKAP1, SANBR, SLC7A5, RAB11FIP5, AGA, GLS, LYPD6, HSPA12A, CNRIP1, CREG2, ASPNAT, GPD2, BUD13, CIMAP1B, HEATR5A, KLHL13, SLC12A6, TRAF5, OR10H1, KIZ, IL6, B3GLCT, GNG4, POLR3C, C5orf63, BORCS6, ZHX3, INHA, QPCTL, VWA5A, RMDN3, TBC1D2, TRPS1, RPE, TFPI2, EDN1, CPEB2, MMP7, CARD6, CDKN1A, CACNA2D2, PLEKHA7, OR12D2, GUCY1A1, SAMD9L, PYCR3, SMIM3, APLF, TGFB1I1, ALOX5AP, ZNF544, IGFBP7, CNR1, EDN2, LRRC8E, PLA1A, MROH1, FMNL3, FOXD1, PARD3B, TSPAN5, MCOLN2, DNAI4, FAM227A, FBXO25, RRAS, SYK, ACCS, PGPEP1, AK1, SLC39A7, PDLIM4, SEMA5A, FKBP14, UBE2V1, IL11, HSPA1A, LDHC, MACROD2, S100A13, GSDMB, NUP62CL, PTPRE, SOX13, FBXL3, FOSB, KHDRBS3, NOTCH2NLA, PPM1J, CHRDL1, FBN1, WNK4, OSTF1, MARVELD1, TMSB15B, MRPL55, EML4, CD44, CCN2, SLC9A7, GUCY1A2, DRAP1, FNBP1, ABCA5, IRS2, TTC9, DNAAF11, ERLEC1, MRPL1, HEXIM1, IFIT3, ZNF780A, ADORA2B, LRRC61, HERC6, PRKCQ, SHC1, LYSMD4, PPARG, CDH6, SULT1A1, CD177, TMED3, MCEE, LNP1, ITGB6, TRMT2A, MRPS17, LENG9, KREMEN2, TGM2, STX1A, NAV3, FAM228B, P2RX6, SRGN, ZNF37A, IFI27, SEMA5B, BRCC3, ANKRD50, PHF7, NT5DC2, CCN3, HIC2, UPP1, SSBP3, H2BC5, FOXA1, TSPAN33, PHF20L1, IL1B, ZP3, ANTXR2, DLG4, CYREN, CA2, GOLGA3, SEPTIN6, PMPCA, B3GALT5, RILPL2, EFEMP2, PTX3, FZD4, CCNA1, ACSS2, RGS3, SCX, RPGR, CFAP221, SIPA1, SLC35F6, TRANK1, RCAN3, CRY1, PPP1R14C, NBPF20, FOSL1, NEO1, MID1IP1, MYCL, RAB42, OAS1, CDH17, AOX1, MANF, GCFC2, HES1, XKR9, MICA, ASTN2, CFAP251, IRAK2, WNT5A, RNASET2, SIRPA, HLF, SPNS2, FABP6, SLC2A13, SEC24D, COL1A1, TTC21B, CCDC74A, SLC6A9, AQP9, RNF144B, PGBD5, SLC31A1, NR3C1, SEC13, SP4, H1-2, ABCG2, NT5E, THBS1, DNAJB12, FOXN3, CLEC4E, RNF182, CCNJL, PIP4P2, RHOB, EPSTI1, ZMYND11, ICA1, TGFB2, GJA1, CTHRC1, PIP5KL1, GDPD1, GOLGA7, LEMD1, IRF1, G6PD, P4HA2, PTPN22
